Paper: PMC12749805
Gene lists read by software from the paper's tables and supplementary files (Rummagene). Names were converted to human gene symbols, whatever the organism studied; row order is not kept.

Column: 41467_2025_66509_MOESM1_ESM.pdf-3-Gene
Genes (37): KLF6 CD2 CTSB H3-3B CCL5 NR4A1 RASGEF1B FOS DUSP1 H3-3A FLNA HSP90AA1 FKBP5 SOCS3 APOE EPAS1 LMNA CAV1 TAGLN2 DHFR SCGB3A1 RHOB SPTBN1 ZFP36 JUNB AHNAK S100A6 MYADM CSRNP1 ANXA1 KLF2 FOSB PPP1R15A CRIP1 RGS1 SCGB1A1 JUND

Column: 41467_2025_66509_MOESM1_ESM.pdf-4-Gene
Genes (24): DUSP4 EMP3 RGS1 HLA-DRA SCGB1A1 IFITM1 S100A4 CXCR6 TAGLN2 ZFP36 FOS H3-3B TGFB1 LMNA ITGAE LGALS1 FLNA AHNAK KLF6 KLF2 COTL1 ANXA1 APOE JUND

Column: 41467_2025_66509_MOESM1_ESM.pdf-5-Gene
Genes (36): NFKBID HSP90AA1 HLA-DRB5 HSPH1 HERPUD1 CD69 NR4A2 HSPA1B BIRC3 VPS37B TNFAIP3 JUNB FOS TMSB4X NR4A1 KLF6 ARHGAP24 EGR1 ZNF331 FOSB JUND NFKB1 NFKBIA ACTG1 GAPDH DUSP1 JUN ZFP36 ELL2 DNAJA1 NR4A3 DNAJB1 IER2 BTG2 KDM6B DUSP2

Column: 41467_2025_66509_MOESM1_ESM.pdf-6-Gene
Genes (35): CCL3 FOLR2 C1QA F13A1 TMEM176A APOE CD163 MAFB LGMN CTSB SLC40A1 FN1 MARCKS CD14 KCNMA1 RNASE1 FLNA FTL DAB2 PLTP A2M PLD3 C1QB GPNMB SELENOP NPC2 APOC1 CD52 MS4A6A C1QC MS4A4A TMEM176B S100A4 CRIP1 FBP1

Column: 41467_2025_66509_MOESM1_ESM.pdf-7-Gene
Genes (44): MS4A6A IGSF6 TMEM176A APOC1 CTSC SRGN GPNMB MAFB CPM CCL3 ABCA1 LGMN CD163 FYB1 CD14 CTSB PLEK SLC40A1 CD63 A2M RNASE1 RASSF4 DPYD APOE MS4A4A GLUL NPC2 PLA2G7 MARCKS LILRB4 CTSZ TMEM176B FMN1 NPL VAMP5 SAT1 SOD2 BASP1 CCL4 CD84 PLTP BMP2K IER3 KCNMA1

Column: 41467_2025_66509_MOESM1_ESM.pdf-8-CREG1
Genes (37): NFKBIA AHNAK CES1 STAT1 LY6E FOLR2 S100A4 TAGLN2 PDLIM1 PMP22 JUND INHBA ALOX5AP CD52 FBP1 F13A1 S100A6 FLNA LSAMP LTA4H FABP4 MCEMP1 CD9 SVIL RGCC AIF1 ALDH2 TNS3 S100A10 RBPJ TREM1 FN1 MYADM RETN LMNA MARCO CRIP1

Column: 41467_2025_66509_MOESM1_ESM.pdf-9-Gene
Genes (9): IL1B S100A8 CCL3 IER3 S100A9 AREG CXCL8 EGR1 CCL4

Column: 41467_2025_66509_MOESM1_ESM.pdf-10-Gene
Genes (42): EGR1 AFF3 SFTA2 AGER HLA-B ZNF385B SGMS2 FOS KRT15 CELF2 CLDN18 ATP11A KRT17 PHACTR1 WIF1 CXCL2 TXNIP CLU LDLR WFDC2 B2M SUSD2 SYNE1 NEDD4L SFTPB ICAM1 SFTPA2 PABPC1 LMNA AGR2 SCGB1A1 SCGB3A1 IER2 HLA-A SCGB3A2 NFKBIA IGFBP2 IFI27 KLF6 DLG2 JUNB NAPSA

Column: 41467_2025_66509_MOESM1_ESM.pdf-11-P3H2
Genes (14): C11orf96 ACOXL CEBPD JUND ZFP36 SFTPA1 SFTPC SFTPD NR4A1 JUN RNASE1 FOSB PGC DLC1
